Gene lists read by software from the paper's tables and supplementary files (Rummagene). Names were converted to human gene symbols, whatever the organism studied; row order is not kept.

Genes (15): CPA4, FABP5, HLA-A, HLA-C, ITGA3, KRT19, KRT5, RPS16, RPS27A, RPSA, S100A10, S100A2, S100A8, TMSB4X, TRAM2
Column: gni141.nxml--HUGO_Gene_symbol
Caption: The genes with the highest mean transcript concentration in the tumours are listed in **Table 1**  Genes of high transcript concentration in cervix cancerGenes of high transcript concentration in cervix cancerTMSB4XHLA-AS100A8HLA-CKRT5KRT19S100A2FABP5IGLC2RPS16701677RPS27AIGHG1S100A10753862LAMR1ITGA3207029TRAM2CPA4

Paper: PMC1243803
